Paper: PMC13549975
Gene lists read by software from the paper's tables and supplementary files (Rummagene). Names were converted to human gene symbols, whatever the organism studied; row order is not kept.

Column: v1.xml-Table_1-Gene
Genes (5): PTEN, FLCN, TP53, STK11, FH
